Gene lists read by software from the paper's tables and supplementary files (Rummagene). Names were converted to human gene symbols, whatever the organism studied; row order is not kept.

Genes (1998): COL4A5, GPR160, FBXL13, PLPP3, ITM2C, ARHGEF9, CTNNAL1, SYVN1, DNM1, MMP28, DISP3, SAMSN1, DRC5, RIN3, TK1, TASOR2, SLC4A11, OBSCN, CTSA, BCL2, LINGO1, ENPP4, DRD1, TNFRSF14, C14orf132, PATJ, UNC13C, PLBD1, GRIA1, PIK3AP1, GGT1, CCDC3, IPCEF1, DSCAML1, LSP1, QPCT, ANK1, PBX3, PLEKHS1, TPM1, TOR3A, PCDH10, RGS12, MAGI1, CA9, TNFAIP3, FGR, SLC38A3, VIPR1, THBS2, CYBA, FRZB, ANTXR1, CENPF, LDHB, MEX3B, PLXNA1, LRP4, STON2, CEP170B, SRGN, PDE1A, RANBP3L, IFT27, NCAM1, INA, SLC7A11, SEMA5A, LYPD1, RARRES1, UACA, CSPG4, ARHGAP25, PLPPR3, PDGFRL, COLEC10, ITPKA, DRD3, KCTD12, RGS4, AP3B2, ABCC4, WWC2, PSD2, SFRP4, HELT, SLC35A5, DIAPH3, SLC29A1, PGAP1, PLD1, RALGPS1, LYG2, HTR1B, SNCAIP, C2CD5, FAM3D, PTPN3, RET, A4GALT, ADA, SLCO5A1, FABP7, PI16, CD109, PI15, PLS3, SPI1, TDRP, PSAT1, ARRDC3, RGS2, ID2, CISD3, TTR, NKTR, ACSL6, SGIP1, REPS2, DNAH10, PARVB, CHST11, IMPA2, LAMC2, PHOSPHO1, CCPG1, IL4I1, TRAF3IP2, SIM2, COL18A1, FZD4, BMPR1B, KCNJ5, MYO1H, LIMD2, VCL, KIAA0408, CARNS1, NKX2-8, OTULINL, SERPINF2, ARHGEF4, ANKRD12, RERGL, RUNDC3B, LAMA3, SLC25A17, BGLAP, LPL, LGI3, PLPP4, CDCP1, SLC40A1, CALHM6, CD44, SERPINF1, TBC1D7, SLC1A7, ITPRID2, NHERF1, CFAP263, CDH1, LHFPL3, ACSL1, HPS5, XXYLT1, ITGA3, TPMT, SLC60A1, COL15A1, GRIK1, SASH3, HLX, ATCAY, AOX1, STARD4, RGS10, GDPD5, GEM, MGAT3, NFKBIZ, STK17B, ADAMTS5, AMER2, MTBP, PREX1, ZNRF2, REL, PDXK, HIC1, RSPO1, GIPR, CIDEA, LTBP2, APC, RAB44, DAW1, RAD50, IGSF11, GSG1, MILR1, DYNLT5, THY1, PRELP, LRATD2, RBP5, KIAA1210, DRAM1, PAPPA, NAMPT, PAPPA2, RAPH1, MPP7, CDH5, SH3GL2, IL1RAPL2, MAP2, CBX7, MED31, LRRN1, MAMDC2, VEPH1, KCND3, STEAP4, PEMT, C1QTNF2, TRIM24, BMP4, SEMA3C, ALS2CL, GHR, FOXE1, SLC5A7, TUBA4A, NXPH4, EDIL3, RASA3, SPEF2, EPHA5, OTUD7A, CCBE1, SUSD3, GLIS1, GALNT15, SHISA9, TMEM123, FTH1, TCP11L2, LRRC56, DTX3L, ADGRG4, SH2D4A, RHOG, TGFBR3, NCF4, CWH43, IL4R, SNX16, LRP8, LIPA, NRN1, PIK3CD, TPBGL, APCDD1L, CTHRC1, MGAT5, RHOQ, BDKRB2, ANKRD44, MRC1, NCALD, PPFIBP1, CYP24A1, SLK, ERBIN, TLL1, SLC8B1, NBL1, SERPINB2, DOK2, VSTM4, G0S2, PLEKHF1, MYORG, WIPF1, PIM3, BCL2A1, OPN5, FKBP5, IL7R, SELE, YWHAH, KCNJ8, SCIN, MGAT4C, RASSF5, ADAMTS8, JAG2, CDO1, ADCY2, IKBKE, LRP3, PPM1K, SLC2A6, MAPK11, PLEK, PRPS2, PDE4C, SMC6, WNT5B, WDR86, SYNDIG1L, SCP2, CTXN2, SYT6, PTTG1IP, SYT13, HAS2, PITPNM1, ABHD3, RCSD1, HS3ST3B1, UNC5C, MMP2, XAF1, MYO6, FGFR2, COL27A1, DIO3, PTPRK, SIPA1L1, EEA1, TMEM38B, TMEM132E, NTRK2, SLC25A48, ICOS, HES4, SLC5A1, TRIL, CCL4, ATF3, TFPI2, PREX2, KHDRBS3, ABHD6, JAM2, ORM1, MOB3B, CUZD1, PPM1H, GAL3ST1, GUCY2C, TTC29, TMEM37, SULT1E1, EPAS1, CYFIP2, GRIN2C, PRSS23, IL23A, PLAC9, GGCT, SYNE3, AGTR2, EVI2A, CCDC177, ARL4C, DKK2, PKIG, MAFB, MIMS2, KCNJ2, SESTD1, APOA1, SEMA3A, PRLH, PCDH11X, MXRA7, MASP1, PIK3R1, SERPINB1, GBX2, SCARF1, ASAP1, VTN, MXRA8, SFT2D2, SVOP, TMEM215, RASGEF1C, FBLIM1, MYO1E, ATP1B1, PRMT8, RASSF10, GPR61, PTGER2, PAX2, SLC25A21, ITGB4, JPH3, CAPN6, CADPS, LSAMP, ABLIM2, ARHGEF16, LFNG, LHX6, PI3, AMZ1, ACAN, IL6R, ADAMTS1, TMEM158, TNXB, FADS6, BDKRB1, ZNF804B, NRP1, ADAMTS19, CNTF, CRISPLD2, TUBB2A, PAX7, WFDC1, GAP43, ADSS2, IRAG2, TNFSF11, CARD11, ITGB2, CADM1, GNAZ, ECM2, TSPO, TMEM150C, MTUS2, BORCS6, CLVS2, NUDT8, SLC43A2, CENPV, HCN2, OTX1, GCNT2, SCG2, KLF15, GJC1, TMEM35A, CEBPB, EEIG2, ADAMTS9, TESPA1, KCNK2, MUSTN1, PLIN4, AKAP12, RFX3, ENPP3, OTULIN, SLC6A6, PIK3R6, LUZP2, LIF, RDH8, SHANK2, ARHGDIG, ZDHHC2, CRHR2, KCNK5, EIF4E3, SHISA2, TRPC6, ADCY7, AKAP9, PROK2, DDX60, CCDC85C, CILP2, PDP1, NFKBIA, SS18L1, FGF7, SORBS1, TEC, AR, COL4A1, SCUBE1, HTR4, COL12A1, SLC12A5, BLK, TMEM109, SSPN, LRRC23, DPYSL4, C4A, DGKH, HTR2A, SMARCD3, ABCB11, SMCHD1, RAPGEF5, LRP1B, NINJ2, ANKH, LMOD1, HTR2B, PPIP5K1, CREG2, BTBD18, PACSIN1, FGL2, FOLH1, ARHGEF28, PLAU, DENND2D, PLEKHN1, TTC19, RAB23, ZIC1, GPNMB, SCG5, ADAMTS17, PROX1, LECT2, LRRTM3, BCKDHB, C6orf132, SAMD11, AOAH, MB21D2, ARHGAP45, PPP1R16B, MCOLN3, MAN1A1, PALM, PRSS57, TTLL1, ATP6V0E2, PTPRN2, ANGPTL5, MAP2K6, PTGDS, IL13RA2, NEK7, GK, IL1B, MN1, TGFBR2, KCNK17, MT3, MALL, VWDE, HSPB7, PLVAP, ATP7B, TENM1, ABCB5, CLCF1, LPAR5, SCEL, ADGRF5, EGLN3, CD2AP, MID2, CCDC83, DRD4, ODC1, SYTL4, NTM, ADK, ACSBG2, SCD, TOR4A, ARG2, CARMIL2, ABCA13, F2R, KIF21B, MCAM, FAM81A, KIAA1217, SARM1, RLN3, NKX6-1, AKAP5, NAPEPLD, ANTXR2, ZMYND8, CYGB, SHISA3, BAHCC1, USP13, TMPRSS7, SORCS2, ANOS1, NSUN7, TMIGD2, HOPX, C12orf75, ARFGEF3, ARTN, PTPRF, IL17REL, TMEM71, KIAA0040, ADGRL3, EDA2R, ZNF385D, TEKT1, LOXL1, PLCB4, MPP1, LYPD6B, MAP3K20, LMO7, EBF2, BOC, CFI, TIPE3, RBM43, ING3, RUSC2, MGAT4B, MGLL, PCDH18, AFAP1L2, AQP9, KDM7A, CLCNKB, SNX20, GDNF, GPRC5B, KRT15, GSTO1, TPH1, TMEM200A, ABLIM1, MYO1D, STK32C, PODXL2, TNIP1, ACKR3, MRNIP, ADGRD1, SAMD8, CCDC88C, FOXF1, PDCD1LG2, ARHGEF38, PTGES, SVIP, ST8SIA6, APCDD1, CSRP2, DGKB, GCHFR, LYSMD1, PLIN5, RGSL1, SCML2, UGT2A1, SLC13A4, GK5, GOLGA4, GRAP, SLC5A10, ATOH8, FBLN5, CPEB1, SOD3, PDZD2, CDC42BPA, SLC19A3, KCNJ3, PDE4B, CYP11A1, TSPAN32, FAM107A, UMODL1, PLEKHO2, FXYD6, IRAG1, TMEM53, WNT4, FLRT2, CYP8B1, SPSB4, SYNE2, TINAGL1, ALCAM, CYP26B1, SLC26A1, SLC24A2, XYLT1, FBLN7, GDF9, STAC, FAM234B, OLFML2B, PRR5L, MYOM3, SEMA3G, CSGALNACT2, ATP2C2, TUBB2B, CHRNA7, SEMA3F, IL18BP, CFAP90, PTPRD, TLR7, SPINT1, PPP1R3B, CDC42EP3, LCN15, SLC47A1, TAC3, TNIP2, IGFN1, CNR1, PRG4, ENPP2, UGCG, TMEM74B, S1PR3, CASTOR1, APPBP2, BCL11B, ADORA2B, LRG1, CRIP1, MAP3K8, GRID2, CYTH4, IL17C, ANO3, PRDM1, LIMK2, PITX2, HTR1D, NTF3, ARHGAP6, IKBIP, TBC1D9, OLFM1, PRIM2, RNF144B, SAMD7, PARVA, KIAA1671, CCDC122, VASH1, MERTK, ANKRD22, PASK, ECM1, IL12B, EPHA3, MINDY4, ITGA4, NT5C3A, CD300LG, ZFHX3, FNDC3A, CNTFR, DNAJB13, AMY2A, SOCS1, EFHD2, RFLNB, NPTX2, SLC15A2, CHDH, ABCA12, NOBOX, SLC44A3, TANC2, NOX3, BPHL, CA5A, MYOM1, TRMT10C, NINJ1, KLHL3, CTSH, SEMA6B, STK38L, CAMKK1, SOX8, LBP, FZD8, PAWR, ATP6V1G3, ETV1, PRSS12, PLEKHA7, PRKAR2B, C8G, SH3BGRL2, SLCO2B1, RIN2, GLUL, TRIO, ASB9, LAMP3, CORO1C, MRTFB, SLC2A12, MSN, SOX11, LRRC73, FREM3, CD24, MFSD12, PDE10A, IL20, TRIM47, KIAA1755, RIPK4, PDE3A, GAB3, HES1, TNFAIP2, PSD, APOC3, COL10A1, SLC8A3, SYNPR, ADAMTS15, LY75, NEBL, MARCKSL1, PPP1R9B, ASPNAT, ZDHHC15, UGT1A1, KSR1, TSPAN2, SGMS2, NAT8, CCDC186, CLDN22, SVOPL, CAVIN1, RNF130, CHCHD2, ELN, SSTR1, CXCL14, OASL, SHISA8, MAPKAPK3, SLITRK2, SLC46A2, NES, RAPGEF1, ISLR2, BCO1, PDGFRA, GREB1, UNC5D, FOXO6, COL6A3, ADM, ATP8B3, DCN, BATF3, CREB3, RUNX1T1, BSPRY, MTCL3, CTTNBP2, KCNQ3, NLRX1, GPR27, MAPKBP1, RNASET2, HDDC3, NAALAD2, MCF2L2, MTSS1, ROCK2, BIN1, LHFPL6, ADRA1D, FMOD, INSYN2A, KLF13, CPNE4, TNFRSF1B, DSG2, CKB, BRD2, NKAIN4, JUP, ITGA7, SMURF2, TMEM196, PPARGC1B, FMNL1, PRNP, GNG11, HTR1A, SYT8, FAM124B, TBC1D30, CACNA2D2, TMEM243, INPP1, PTK2B, SPON2, HEY2, BDNF, CERS6, DTNB, ADCYAP1R1, HOXD11, FMNL2, ANGPT2, CYP1B1, ZFHX4, STRIP2, MGAT4A, TNN, CD34, DBI, VSTM2A, TNNT3, KCNAB2, CBFA2T2, MAML3, COLGALT2, PDGFRB, MCTP1, PTX3, TENM3, EDNRA, P2RX5, SHISAL1, TNFSF4, HSPA12A, SEC31B, ZC3HAV1, BSN, ADAMTSL3, CLSTN2, YPEL4, RND3, ADAM22, SERPINI1, PHF19, MPC1, MPP4, MTMR11, TRAF2, HHIP, DENND4C, DCLK2, DZIP1L, MAP3K9, CACNA1C, CD93, HEG1, SNX19, KHDRBS2, NFKB2, MGST1, GDF6, CMKLR1, IQSEC3, LYZ, SPEG, MRTFA, SEMA3D, BHLHE22, RGS8, OMD, SHH, CEBPD, KCNH5, TWIST2, TBXA2R, ZCCHC4, PARD6B, TRANK1, F2RL1, NGF, RCAN2, CFAP251, LAT2, DPT, EXOC3L1, KCNMB2, TMEM47, FGD4, ATP8A1, GALNT17, GPC1, FOXE3, TMEM200C, ZDHHC7, DOCK10, LRRC34, TRHDE, GFPT2, CHN2, DYNC1I1, PELI2, POU4F3, PRAM1, HAPLN1, CDON, NEFL, PLSCR1, TNFSF15, CCR4, LEPROT, DUSP16, CCK, CYP7B1, IFIH1, JAKMIP2, RERG, SCX, PARD3B, ISLR, LUM, ENOX2, OSR2, BMF, CNKSR2, TWSG1, NIPAL4, MST1, TMEM132B, GLI2, EYA4, CD55, MAP1B, IGFBP5, CERS4, TM6SF1, SYTL2, SRD5A2, GULP1, BPTF, HECW1, PVALB, CHST13, RESF1, NPR3, FAM43A, CCNJL, DACT2, DACH1, F10, TLR3, DMXL1, SLC38A4, CXCR4, CYB5A, AFAP1, PALLD, GCNT7, GPX3, TSKU, SH3GL3, ANO6, DIP2C, MAF, DLL1, CCN5, EXOC3L4, CA6, UNC13D, CPED1, BASP1, KCTD5, CYTIP, TMC3, LY86, TNMD, UBE2W, GDF15, PIK3R5, EEF2K, NTNG2, COL4A6, VCAN, ZMAT4, COL21A1, NOTUM, RASA4, H4C4, DCDC2, HPSE, MLKL, CABLES2, MAP3K15, CAMK1G, DOCK3, SLC16A7, SLC9B2, ANKRD1, PDE4D, GPR179, GPC3, SHROOM2, KLF9, SLC13A3, CEP295, TPST2, LPAR2, MSLN, NR1D1, ENTREP1, ZNF385B, GLI1, LAMB1, CUBN, IFIT5, BNC2, RAB39A, GJC2, ZNF503, SULF2, ABCA4, RELT, CD9, NR4A3, LMO2, WNK2, DUSP8, TMEM100, TACC1, KCNH7, EIF2AK2, NOG, ACOD1, VAT1L, STEAP3, LIMCH1, RENBP, RDH16, PRR16, PCDH20, EIF5B, LGALS3, SLC26A4, ALDH18A1, NAV3, SPP1, FAM110D, CHMP4C, TAAR1, TMEM154, NCF1, COL8A1, ZC3H12A, AKAP19, PANX3, EDNRB, TOB1, SFRP1, KCTD7, ARSI, KAT6B, IL6, OC90, TNIK, DOCK4, CHRDL1, FNDC5, ZNF385A, RGCC, NUAK1, POLR1F, CDH13, TMEM98, NFKBIE, DCLK1, VPS37B, PCDH9, KCNMB1, MMP1, SYPL2, DNAJB5, OLFM4, POSTN, FLRT1, OSTN, DTNA, WBP1L, TMEM9, SAYSD1, RPS6KA2, EDN2, RHOB, GDF11, SHROOM3, PPP1R17, EVA1C, CDH4, RUBCNL, TMEM140, MYO9A, SLC5A3, SNAI2, SORCS3, PDF, TBXAS1, ILDR2, SPHKAP, SMAD7, SLC9A9, BBOX1, CCDC80, SLITRK5, GLIS3, MFAP5, ITGA6, NMNAT3, CD7, NPY, ANPEP, PHYHIPL, ARHGAP32, SLC1A6, IGSF9B, DUSP1, CDKN2B, UBASH3B, FRRS1, CAPSL, GALNT18, ANKRD28, HDAC7, SPAG1, MYCL, LVRN, LACC1, RHOU, PPARG, NFATC2, PFKFB4, ANKRD34C, VEGFC, NXN, TOM1L1, ZFPM2, PNRC1, IRX5, ADRA2C, JPH1, SETBP1, TOMM7, RIF1, SULT6B1, CDKL5, CHRNB3, SGCZ, THBS1, SHROOM1, AICDA, RTCA, JCAD, C2CD4C, FGF18, CDH6, RGS16, MYOM2, GABARAPL1, TF, BMP2, CMTM6, WNT8B, DDIT3, CHAC2, RASSF3, UPK1B, AHNAK2, ABCC3, B4GALNT3, IFITM3, MXRA5, SLC25A37, HEY1, DKK3, HAND2, LRRC75A, TSPAN18, ENTPD1, VNN1, ITSN2, WSCD2, C1QTNF1, GPR137C, PARP9, SNCB, COL2A1, EPHX2, BOK, CHAD, TRIM29, SEMA5B, ITPR3, NRK, CACNG7, COBLL1, CH25H, ZFP36L1, AP4S1, KBTBD11, SOX7, MAPK13, SPOCK3, CYP3A5, ORC1, PLPPR5, KIAA1549, BNC1, R3HDML, KCNK4, GMPR, CTXN1, MAP1LC3C, SLCO4A1, F3, ADIPOQ, SLC6A14, SCN8A, CEBPA, GPR52, DENND2A, CCN2, FBLN2, HFM1, P2RX3, TENM4, PCBP3, PDE1B, SYNM, CEP126, ANGPTL2, PRKCZ, MAMDC4, SLCO4C1, CNMD, TPH2, FKBP6, OTOR, KCNQ1, PKN3, SLC10A4, LPAR1, LRRC70, FZD1, ATP8A2, ITGB8, APBB2, LRRC25, STXBP4, FOXS1, RNF43, BMP7, PMP22, GCG, ZC3H12C, KCNK1, CALHM5, UBXN2A, FAP, CYTL1, ANK3, B4GALT6, CYP3A4, SPRY4, FYCO1, FAM13B, IL10, TMPRSS9, LRIG3, CACFD1, COL4A2, CEP250, HLCS, ENG, TRH, EGR3, LAPTM5, AADAC, PITPNM2, NTRK3, PTBP3, PYCR1, NLRC5, AFF2, HORMAD2, SLA, TDRKH, SFMBT2, IGFBP7, SLC6A2, GPR155, ST6GALNAC3, PRDM16, HPX, KIF21A, CDH23, RAB24, NEURL1B, RIPK3, RCC1, MCF2L, ABCA7, RASSF6, PLXNA2, CSF2RA, FBXL2, RPH3AL, MGP, SCUBE2, RNF157, TMEM200B, DEPP1, HLF, PTGDR, ANGPT4, PRKACA, PGAP4, DRAXIN, CDH7, FGFRL1, CD274, NHS, CCDC170, ABCC9, MCTP2, SKI, TPTE2, P3H2, NMUR1, MPPED1, STYK1, SCN1A, ICA1, CCDC92, DIXDC1, TNFRSF9, MUSK, INVS, AKNAD1, AMER3, NOXO1, ASIC2, ADAMTS4, TRABD2A, FAM167A, C2CD2, PARP14, PHEX, FAT2, WHRN, IFI30, CPXM1, C1QTNF12, PFKM, ANO2, AKR1D1, TBL1XR1, PPEF1, PTPRU, RGN, PHPT1, NALF2, ANXA8, NOX4, SOX9, AP1S3, RNF182, ADAMTS7, MMP23B, ANKRD29, C1orf167, RRBP1, ITIH5, SERGEF, KCNS1, PCDH8, SCARA5, SNTA1, DUSP6, GNMT, FEZF2, PHLDB1, XKR8, C1QTNF8, COBL, CDH17, SCARA3, PDZRN3, FAM78A, PKD2L1, CASP7, CMBL, RHOBTB3, IQGAP2, CHRD, CACNG2, FOS, MBNL2, TJP1, ENDOU, NPAS3, CDH2, GLCCI1, NPR1, CHST15, AK1, SNX10, RHBG, C5AR1, PECAM1, CLDN1, SALL4, PLA2R1, RRAD, HTR6, ARAP2, BTC, COL13A1, HECW2, KLF2, SMC5, MCRIP2, MMP27, SEMA6A, HMGA2, PTPN13, GATA3, DMD, LRRTM4, SLC22A3, TAF4B, GPAT3, VWCE, PHKA2, FBXO25, F2RL2, IGFBP2, SLIT2, WSCD1, OSR1, MYB, RAB38, CELSR1, CNTN4, FAT3, LMCD1, MSMB, COL8A2, NTN4, PTGS2, CROT, MYLK, TASL, GADD45B, MBOAT1, SGK1, ASCL3, CNTN3, CUTA, CARMIL1, SPTBN5, ENPP1, GCH1, CSF3, MMP9, FILIP1L, OCSTAMP, TTC36, GUCY2F, BARX2, LY6E, BCL2L15, DLK2, GAS6, CILP, SLC45A4, ADAMTSL2, AQP1, C1S, MYH13, DOK7, GABRA2, FABP3, KCNH6, CISH, IGSF10, ENOX1, AGPAT1, APLN, UGP2, NME5, COL26A1, ADSS1, GRTP1, ABI3BP, CACNG5, DOLK, DACT1, TRPV3, SACK1G, AK3, MMP10, ASXL2, SLC6A4, FEZ1, MUC4, CAMKV, SLC8A1, REEP1, RELN, PPFIA4, ADAM12, NMRK2, SHD, WASF1, LPAR4, APOD, PROSER2, ADAMTS20, WNT1, CRIP2, PEAK3, EFCC1, RANBP17, SPTBN1, TMEM51, MET, BCHE, NAV2, DSC1, USP35, VSNL1, SEMA6C, STC1, H4C15, ANGPT1, CORO2A, CDK5R1, ARHGEF10, ALPL, LRRC15, ATP10A, MITF, CRISPLD1, GASK1A, FABP5, CPNE8, MACC1, CRACR2B, TMEM204, BCL2L14, MYH10, IL12RB1, LRRC38, NPEPPS, B3GNT7, MKX, YPEL1, WASF3, USP18, GSG1L2, TBX2, SLC12A1, DCX, JAG1, MEF2C, GRIA4, RHBDL3, ANGPTL4, CST3, LHX9, MICAL2, TCEANC, SLC26A3, TNFRSF8, ADGRG1, KRT5, OCA2, ALDH1A3, FUT4, SH2D3C, FOXC1, ARSH, ELF3, H3C10, WNT9A, NREP, GPR153, NOS2, NRXN1, MYT1L, HPDL, ATP6V0A4, IRF7, TFCP2L1, VPS13A, ARHGEF12, CREB3L2, C1QTNF6, ERG, SLC22A16, NHERF4, TMEM151B, HYCC1, RASGEF1B, SH3BP4, CAMK2A, CDH11, RIMS4, SMC4, SH3RF2, CEP76, TNFRSF6B, SCN5A, ETNPPL, ACOX2, NID2, JAM3, HSPB8, FGL1, MORN5, STMN3, SPOCK2, SLC45A3, SYT14, EPB41L2, ADM2, GPC4, RASSF8, HEPHL1, CHRM4, AFDN, NT5DC3, SORCS1, FAM131B, INHBA, TRPM2, CCDC69, SOWAHB, MATN4, GALNT10, PDLIM5, OGN, MBP, NALCN, EDN3, SCARF2, CAMK4, SGSM2, SPTSSB, DNASE1L3, KRT75, GALNT12, GAS2, MTUS1, AHRR, ITGA11, ACP5, LRAT, UBXN11, TUBB3, DSG4, RFFL, IL7, PLA2G7, TNFAIP6, SERINC4, NKX3-2, ATP6V1C2, SNX5, ASB2, CTDSPL, ME3, TTC32, ABCB10, SYBU, PODN, BCAS3, NSUN3, MLLT11, TSNARE1, NLGN3, SDK1, CERKL, FOXO1, RPIA, ANXA11, ATP10D, PPP1R3G, LCP1, TTC21B, DPF1, PMFBP1, PTPN1, KCNK15, CHSY1, EFHD1, TIMP3, PIK3R3, FST, OXCT1, FIBIN, RGS20, S100A9, PSPH, TCP11, LRP11, TFRC, KCNJ15, GDA, DOT1L, SNTB1, INHBB, CLMN, THEM4, ACHE, CD74, CP, GLS, GRHL2, ASPN, PALMD, MLPH, NEDD9, ST3GAL6, SBK2, CRISP2, EPB41, PCNT, BIRC2, TRIB2, KCNU1, IL11RA, TMEM218, DDO, LRRCC1, PGBD5, ACBD7, LPIN1, SLC22A2, RBP7, CLEC3B, DDIT4, SLC44A1, FGFR4, FUT8, TTLL2, NPDC1, ANKS1B, CPEB3, PIANP, DPYSL2, DNAAF11, LAD1, MSRB3, CEP128, MMP13, NRARP, SLC25A1, RYR3, PLCE1, FAAH, ST6GALNAC5, CACNB4, RXFP3, AQP3, KDM4C, FBN3, CWF19L1, SMIM5, PTPRC, DTWD2, SCUBE3, NUAK2, GNAO1, FAM110B, KIF1B, CBFA2T3, TGFB2, COCH, ADD2, SMOC1, SERTAD4, P2RX4, PRKCB, FRMPD4, AXIN2, SLC1A2, B3GNT2, IL16, SACK1D, SOCS3, MAP3K4, NMI, CCL20, PEAK1, EMP1, B3GNT9, F13A1, NPTX1, PDPN, ME1, TTYH3, STBD1, PDLIM1, PAOX, HOXA1, COQ8A, SELENBP1, ACTB, CLDN5, NRCAM, IL11, EAF2, ATP9A, TRMT9B, LRRC75B, SLC27A6, BAMBI, CDH3, CLIP4, KCNMA1, ADAM11, FN1, IL17RD, PLCXD3, ELOVL4, LGALS1, ARHGAP29, PKP2, RFTN2, TFPI, GP1BB, PPM1D, SCNN1D, ANKEF1, PTAFR, VWC2L, FOXC2, SMIM3, CNTRL, SGCD, EXPH5, MYOCD, ABHD17C, FAM180A, LPIN2, VIPR2, AGL, SEMA4D, MYBPC3, NFIB, C6orf58, TSHB, C11orf97, CPEB2, CFD, NOS1AP, ABCB1, PMEPA1, ADAMTSL5, ZSWIM7, C1R, CEP290, LTK, LNX1, IL20RA, CLOCK, OTOS, LDLRAP1, PPM1E, EPHA6, KLF5, PTPRE, DVL1, P2RY2, RAPGEF4, ALDH1L2, AGTR1, SLC2A11, FMO3, CORO2B
Column: Table_4.XLSX-Table_S4-Unnamed_6
Caption: = 1,137; downregulated, n = 1,210 were identified in MS-infected CSF (Figure 1A and **Supplementary Table S4**)  Click here for additional data file

Paper: PMC7147270
